Paper: PMC8456075
Source: Rummagene, which extracts columns of genes from supplementary tables. Genes are given as human symbols even where the study used another organism, and not in the table's order.

Column: 12859_2021_Article_4376.nxml--mRMR_Genes
Caption: the rest of the splits. The 6-genes signature is formed by the following genes: SLC2A1,NTRK2,TOX**3**  Final Association Scores for the DEGs selected by mRMRSLC2A1NTRK2TOX3NXPH4TFAP2AKRT13
Genes (6): TOX3 KRT13 TFAP2A SLC2A1 NXPH4 NTRK2
